Paper: PMC10837534
Source: Rummagene, which extracts columns of genes from supplementary tables. Genes are given as human symbols even where the study used another organism, and not in the table's order.

Column: main.nxml-Table_3-Splicing_biomarker
Genes (9): BIN1 PDLIM3 CACNA1S CLCN1 CAPZB CLASP1 DMD MBNL1 ATP2A1
